Source: Rummagene, which extracts columns of genes from supplementary tables. Genes are given as human symbols even where the study used another organism, and not in the table's order.

Genes (110): CNTN4, METAP1, SERPINA4, GNLY, IGFBP1, APOM, UNC5D, IL22RA2, PLG, A2M, CCL22, FGF9, CXCL12, TNFRSF17, ICAM5, VTN, IL1R1, CTSV, LSAMP, HRG, SORCS2, MDK, LMAN2, SPINT2, DPT, OLR1, CKAP2, TGFBR2, TYK2, DIABLO, CLEC4M, CCL3L1, SHH, NOTCH2, ECE1, PDGFA, AKT2, WFIKKN1, CCL4L1, CXCL9, SOD2, AFM, HGFAC, CXCL11, SPON1, MAPKAPK2, ADAMTS13, GZMA, PDGFB, SERPIND1, SPARC, SPOCK2, CCL11, F3, MED1, MAPK3, FRZB, IL17RB, ANXA2, PIANP, TPSB2, ALCAM, SPINT1, CCL21, GHR, MAPK13, CDH6, CCL17, NRG1, KLK7, AMH, SERPINA5, DAPK2, MAP2K4, CCL5, LYZ, PDE5A, GFRA1, IL37, JAK2, CD5L, KDR, KLKB1, TNFSF12, DKK4, MSTN, PRL, EDA, CHL1, SOST, CDH3, CD27, GRB2, CNDP1, NTRK2, APOL1, RASA1, FER, PGF, CA6, CCL28, RSPO3, TLR4, FETUB, GPC3, IL34, CTSF, CD86, CCL25, ROBO2
Column: mmc2.xlsx-Table_S1-3-Upregulated_proteins_in_IPF

Genes (110): ANGPT2, LBP, CRYZL1, H2AC25, SMPDL3A, IL1R2, GAS1, S100A12, BSG, SERPINA3, LTA, CTSZ, TGFB3, GFAP, EPO, DLL4, FSTL3, CSF1, LDHB, ANP32B, PRSS2, GRN, ANGPTL3, BMP10, NLGN4X, ACAN, PLA2G2A, CTSD, ESR1, IGFBP4, OAS1, BCAN, CA3, CKM, FSTL1, EFEMP1, RETN, RPS3, IL18R1, NPPA, PLG, IGFBP2, KPNA2, CCL23, CHEK1, TNFRSF6B, PCSK9, RSPO2, CTSE, MCL1, EFNB3, HSPA1A, MMP16, REG1A, TIMP1, FGFR3, PIM1, ACY1, HDGFL2, CD48, PCNA, STC1, PRTN3, EPHB4, HSP90AB1, AGT, SAA1, IL1B, IFNL2, THBS2, ALDOA, CHI3L1, TNFRSF10D, CHST6, CLEC11A, LYVE1, TNNT2, PLA2G10, CDH12, MFGE8, TNFRSF1A, SH2D1A, CD177, PECAM1, ENTPD3, CD4, MDH1, STX1A, SERPINA1, NPPB, H2BC21, CD59, H2AZ1, APCS, IL33R, CD300C, BMPR1A, CSF3, ADAMTS1, CST7, GDF9, TBK1, LAYN, RPS27A, FAS, ADAMTS15, NID2, NTRK1, C1R, B2M
Column: mmc2.xlsx-Table_S1-3-Downregulated_proteins_in_IPF

Genes (34): ICAM5, HK2, CAPG, BPI, GPD1, PGAM1, CCL17, SPARC, CXCL13, VWF, APP, PDGFA, PDGFB, HNRNPA2B1, CCL22, MMP1, GDF15, PF4, ANXA6, SFTPD, H1-2, THBS1, CCL5, PGD, PPBP, S100A9, TIMP3, VAV1, C1R, OLR1, FN1, S100A6, CCL18, MMP9
Column: mmc2.xlsx-Table_S1-4-Higher_levels_in_participants_with_IPF_versus_controls

Genes (8): AGER, HSPB1, CA6, PRKACA, SHH, ADSL, TFF1, PRKCA
Column: mmc2.xlsx-Table_S1-4-Lower_levels_in_participants_with_IPF_versus_controls

Genes (27): GAPDH, MYL9, COX5B, HSPB1, TYMP, COL6A2, PSMB10, ENPEP, ICAM1, ALAD, SLC2A2, ESD, HPR, SRGAP1, GUK1, ZSWIM7, ENTREP3, PGM2, HP, KRT24, CA1, SERPINB4, ICAM3, PLS1, SAA2, SAA1, MANF
Column: mmc2.xlsx-Table_S1-5-upregulated_proteins

Genes (28): DDB1, CILP, ATP6V1A, LMAN1, DBH, ITM2B, CBR1, CAMP, GANC, PON1, EIF3E, HSPA4, EPS8, NCK2, COL5A1, TICAM1, VASP, PLXDC2, TAGLN2, CCDC126, PI16, S100A4, MYOC, ALDOB, ADGRG6, KRT13, AHSG, EXT1
Column: mmc2.xlsx-Table_S1-5-downregulated_proteins

Genes (539): LAMA3, CALCRL, CKB, RPS15, CD9, RPL22, HAAO, HPCAL1, JPT1, PDLIM1, HSPH1, ANKRD30A, PLTP, PALLD, STBD1, COL6A5, SLMAP, DOCK4, FGB, KRT76, ARCN1, POMT1, SYNPO2, LDHA, MAL2, APOA4, TPI1, PRX, FKBP9, CNN1, SEPTIN8, MB, AIF1, HSP90AB1, YWHAQ, RPS28, SFTPC, GLRX, JAKMIP2, RPS27L, APOA2, PGAM1, ALDH1A2, FABP3, UBE2L6, MZB1, COL12A1, ARHGDIB, HYOU1, IKBIP, PLD2, PDLIM5, VCAN, MICAL3, KRT5, EVPL, FILIP1L, PGD, PDLIM3, BPNT1, GIMAP1, OLA1, CD36, LAMB2, C11orf68, FTH1, PLEC, TEP1, SYNM, PFDN6, CMPK1, BASP1, TSPAN1, PLG, AKAP7, RPS16, UBE2N, OLFML1, COL1A1, COTL1, SERPINH1, ACTG1, TGM4, CLDN3, SUSD2, SCGB1A1, FETUB, LSM7, APOH, TPMT, COL6A1, RWDD4, PCNA, SDHC, RANGAP1, GRN, ASPN, VTN, RPL17-C18orf32, FLCN, C1QA, CD46, CNDP2, GLRX5, ACO1, ACTN1, TACSTD2, MCEE, COPE, GZMK, LOC102723971, HNRNPA1, THBD, FMO3, TPM1, ITGA7, EIF5B, H1-4, NDUFC2-KCTD14, AGR2, CD163, PSEN2, TKT, FKBP5, MYO1C, UBQLN4, PFN2, NEFM, EMC8, SPTAN1, SUMO1, SORBS1, LAMA5, APCS, TMEM119, CD82, EEF1G, ERGIC3, DUSP23, JAM2, UBE2K, PARK7, PLS1, LIN7B, CYSTM1, TPT1, CAPS, AKR1C2, PDIA3, NPC2, EPCAM, PRF1, FOLR1, CTSA, MT-CO2, GNA11, H3-7, TRAPPC10, CFL1, SRPRA, PRTN3, EHD2, ESAM, SLC25A46, VARS1, RPL35, HSBP1, CPPED1, HDHD2, FKBP1A, RALA, PPP3CC, SETD3, ACP2, PYGL, CALD1, SERPINB3, SEC11C, APOC3, NME1, PFDN4, NXN, EEF1A1, HEBP2, AKR1C3, BTNL9, CYCS, CD34, CIRBP, HLA-A, COL14A1, EMP2, CD47, AOC3, KDELR1, SIAE, SAA2-SAA4, TIMP3, MAP1B, AP1B1, TNC, UBC, LAMC2, PFKP, APOB, MOCS2, RPL8, AZU1, FAH, EEF2, ZNF207, AQP4, RPS20, ASCC3, PIGR, AKR1A1, PTGFRN, MUC5AC, HLA-DRB3, H3-3A, CLIC6, LAMB3, PPOX, LSM2, ANP32B, TXNDC5, AIFM2, S100A4, TF, CA3, LIPJ, RBBP9, STEAP4, CRP, FHL2, NGLY1, PFN1, IGL, EEF1D, PKM, MYDGF, PPP1CB, MYCT1, CRABP2, RPL36, SET, NME1-NME2, TBCA, RDX, BCAM, RPL26, MIF, LDHB, AHCY, OSGEPL1, RAB13, KRT17, SERPIND1, CAT, PRRC1, LMOD1, SYNC, CAVIN1, SELENOM, MMRN2, SMS, CAV1, EEF1B2, P3H1, SFN, MDH1, THYN1, TBC1D13, CAMP, TMED2, STS, RPS27, GMPPA, SRPRB, EHD3, UBE2L3, UCHL1, POTEF, ITIH4, ANXA8L1, SSR1, MRPL9, ATIC, FGF2, RPLP1, PDIA4, PGK1, CARMIL1, TPM2, KRT19, CLC, ITGA2B, ITLN1, LRRC59, FGA, PGM5, SPATA20, HSP90B1, ARL3, TPM4, SRM, STAG1, SCEL, CLU, C2orf78, PLIN3, GMPPB, LCP2, AGRN, KRT12, HP, NDUFA7, HLA-DRB1, ALDH1B1, HSD17B8, RAD50, AARS1, JMJD4, SCN7A, PODXL, P4HB, RPL13, TXNDC12, FBP2, TARS1, BROX, COLEC12, STT3A, COL6A3, CLEC14A, CLIC5, HSP90AA1, HSPA12B, ECM1, SLC44A2, BST2, CD151, PTGES3, GSTA1, MME, ARHGAP1, MECP2, TXNDC17, LGALS7, PPIB, WDR48, GCHFR, CA4, DDX39B, ALB, GPM6A, HSPA5, HLA-DPB1, CCDC6, ACE, APEX1, FAU, RCN3, COPZ1, MYH11, HNRNPF, LPGAT1, PSIP1, THOC3, COL15A1, CD55, ALDH3A1, PPP1R7, CA1, CHCHD2, GNAQ, C4BPA, ERH, PROS1, MOB1B, UBA6, ESD, FGG, DMBT1, PGM2, HNMT, NANS, RPS25, IAH1, APOA1, YWHAZ, MYH10, UFM1, LPP, DIDO1, RPL28, CD59, APOM, RPL7, PHPT1, NHERF2, S100A10, PRDX5, MTSS1, GGCT, HLA-F, JCHAIN, THOP1, CFHR1, LIMD1, RPL37A, PPA1, CAV2, GM2A, FTL, NNMT, SPTBN1, DPP7, ACBD3, CNOT3, TBCEL, SERPINB5, COL6A6, NAMPT, ITGA2, SARS2, TPSB2, MANF, JCAD, LAMC1, GDF10, GPX4, EPPK1, RPS21, TWF1, S100A2, COL4A1, DSTN, GFPT1, SPRYD4, APRT, KRT8, KIRREL1, ENO1, THY1, WASHC2C, GPI, NAGK, PPP1R14A, CORO1A, PPBP, NASP, ZFR, EIF4A2, OLFML3, TBC1D2, UBA1, CLDN5, PTBP3, PRDX4, ITGB1, TSPAN8, JAM3, TPPP3, COL6A2, PDXDC1, MYH14, RAP2A, PEDS1-UBE2V1, AHNAK, CD209, ANKS1A, CTSB, RBP1, CNBP, RPL29, PITRM1, MAPRE2, MYLK, CARHSP1, CALU, UBE2I, HLA-B, CBR1, LYZ, ALYREF, ALDH18A1, NELFCD, SPTBN5, ACP5, RPL23A, HLA-DRA, RPL36A, NID1, ISG15, PACS1, BET1, HOOK1, SPCS2, API5, INA, GPM6B, CTSL, FLNC, PDIA6, IDH2, RRBP1, SAMHD1, ITGA1, CAB39L, NARS1, DPP3, SEC61B, ANXA3, COPG1, MT1G, GAPDH, RPS14, PDLIM7, SNF8, GRSF1, ASS1, MYO10, HEXB, PLIN4, AMBP, VSIG4, ARF4, TAGLN, DUSP3, RPL24, KRT15, FUNDC2, RBP4, APOL1, DNAJC3, TSPAN15, RPS18, ACAD8
Column: mmc3.xlsx-Table_S2-3-Gene_Name

Genes (76): ISLR, CD38, RRAD, RETN, CEMIP2, DYNC2H1, QDPR, EPS8L1, FILIP1L, MID1IP1, FKBP11, NEBL, ACOT2, THY1, CLDN3, GON7, SIRPA, S100A4, HOMER2, F13A1, CAPS, PDLIM2, LAMA3, NPR3, UCHL1, LIMD1, CA4, CALD1, ERG, ADGRL2, GPC6, PROC, FABP4, STX11, CLDN5, AGER, SFTPD, DNAJA4, LPL, PARD6B, MDK, ACP5, CSK, LIMCH1, TNC, PLLP, LAMP3, GPC1, CD93, CADM1, TAGLN, OLFML2A, SEMA5B, BTNL9, STXBP2, PECAM1, JAM2, NLRC4, SGCG, LAIR1, SPI1, NEXN, SFTPA1, CYP4X1, ITGAL, HECW2, ORM1, ACE, ORM2, RAC2, SELENBP1, PFKP, SPATA18, CLIC3, DNM3, TUBB3
Column: mmc3.xlsx-Table_S2-4-genes

Genes (71): PPIC, YIPF5, PELP1, RALY, DHRS4, VPS18, ACOX3, TOR3A, ERP44, NOP58, CKAP4, SNW1, HK1, VMP1, LACTB, TAP2, DAD1, C1QB, CTSA, CD68, IDH3A, ARF4, NET1, APOE, PTGES2, SOAT1, HKDC1, ANXA1, MSH2, SNX18, EMC3, HLA-DMA, NFKB2, NLRX1, PIGS, TAP1, IKBIP, C1QA, ACAD9, PYCR2, BAK1, NOMO1, HVCN1, RAC2, ACOX1, SCP2, WDR18, MYO5A, LITAF, TMED3, CSPG4, PLOD3, SYMPK, TPRG1L, ACOD1, MRC1, ELMO2, LSP1, PLOD1, RAB32, SMG7, MLEC, U2AF2, IGF2R, MYO1E, MFN2, EFHD2, CD44, P4HA2, SLFN5, SFTPD
Column: mmc3.xlsx-Table_S2-5-Unnamed_1

Genes (170): GHR, IL34, CHL1, GPC3, TGFBR2, LRG1, CCL25, TNFSF12, ICAM1, FGB, ENPEP, DAPK2, ANXA2, MAP7, MAPKAPK2, PPIA, CLEC4M, HP, FGF9, VAV1, CXCL9, PSMB10, HK2, IL22RA2, FGA, COX5B, LCP1, CNTN4, ALCAM, AKT2, THBS1, PGF, PDE5A, FRZB, GFRA1, MYL9, ANXA6, ESD, COL6A2, SPARC, ROBO2, NOTCH2, ZSWIM7, TOPAZ1, KRT1, GNLY, LSAMP, ICAM3, KLK7, SAA2, FER, JAK2, NTRK2, IL37, TLR4, CTSF, TIMP3, PRDX6, ADAMTS13, CCL4L1, SERPINB4, PLS1, PGM2, SPINT2, APP, MAP7D1, CXCL13, GZMA, IGFBP1, TPM4, CD86, DKK4, SOD2, S100A6, FCGBP, CRP, H1-2, PDGFA, SLC2A2, TNFRSF17, CCL17, SORCS2, AMH, VWF, GDF15, MAP2K4, CA2, ENTREP3, CCL5, MAPK3, ASH1L, CA1, KDR, CXCL12, MAPK13, CD27, IL17RB, PRL, PIANP, GUK1, F3, OLR1, CAT, CUTC, DIABLO, SEPTIN6, PGD, METAP1, SOST, RSPO3, MDK, POTEF, IL1R1, GAPDH, PF4, MMP9, MMP1, BPI, PGAM1, CAPG, DPT, SPINT1, RASA1, PIP4K2A, CCL3L1, LYZ, MED1, UNC5D, GRB2, CCL28, ALAD, SPOCK2, CCL18, WFIKKN1, HNRNPA2B1, HBB, ECE1, PDGFB, EDA, MANF, PPBP, HGFAC, CDH3, CKAP2, MSTN, SRGAP1, S100A9, LMAN2, GPD1, SFTPB, CCL22, C7, TYMP, TYK2, CCL21, NRG1, CTSV, CDH6, TPSB2, C9, ICAM5, PIGR, HRG, CXCL11, CCL11, SFTPD, A2M, SPON1, SERPINA5, KRT24
Column: mmc5.xlsx-Sheet1-Table_S4_Summary_of_altered_IPF-associated_plasma_proteins_from_seven_plasma_cohorts

Genes (209): IL1R2, CRYZL1, F11, KNG1, C1QC, BMP10, ITIH2, ITM2B, ANP32B, CFHR5, B2M, F9, TBK1, MST1, APOA2, EFNB3, NTRK1, MMP3, SELENOP, CPN1, ESR1, DLL4, GPT2, IGFBP4, KRT13, FSTL1, CETP, PCSK9, EXT1, IGFBP3, IL18R1, FGFR3, PI16, PRKCA, CLEC3B, CSF3, F13B, F2, TNFRSF1A, GSN, TNNT2, CD4, HSP90AB1, RETN, ANXA1, ACTG1, DBH, CKM, IL1B, MYL6, OFD1, PRKACA, SERPINC1, CAMP, MFGE8, STC1, KPNA2, KIN, TMTC3, VASP, TNFRSF6B, CDH1, IGFALS, ADGRG6, PON1, C3, AHSG, APCS, EPS8, SERPING1, FBLN1, H2BC21, GFAP, APOC1, C8B, BCAN, ATP6V1A, MCL1, PIM1, PLA2G2A, APOH, SERPINA6, EPO, ADAMTS15, CSF1, HPX, FSTL3, CCL23, ACAN, RPS27A, CDH12, HDGFL2, GSDMC, C8A, REG1A, SERPINF1, TICAM1, NPPB, AGT, AMBP, CHEK1, CPB2, LYVE1, CEP104, CA3, PRSS2, ADSL, ACTC1, CLEC11A, SERPINA3, CPN2, RPS3, LCAT, VCL, CHI3L1, SERPINA7, PCNA, PGLYRP2, GDF9, TGFB3, PROZ, EPHB4, ADAMTS1, IFNL2, THBS2, ENTPD3, TIMP1, GPX3, ALDOB, CILP, GC, S100A12, MMP16, OAS1, CTSD, BCHE, GAS1, SH2D1A, S100A4, MDH1, PCYOX1, PROS1, HSPH1, EFEMP1, STX1A, GANC, CTSE, HSPA1A, CD300C, CD177, CFH, RSPO2, ZNHIT2, ECM1, PLA2G10, ALDOA, GPLD1, CST7, C5, ANGPT2, NPPA, IL33R, DDB1, TTR, H2AC25, NCK2, ITIH1, ARHGAP35, CCDC126, MYOC, CTSZ, CD48, FCN3, C4B, ATRN, C6, BSG, ANGPTL3, CHST6, PECAM1, C1S, BTD, H2AZ1, HSPA4, CBR1, C8G, LMAN1, ACY1, GRN, NLGN4X, SERPINF2, CD59, NID2, LUM, CLEC4F, SMPDL3A, AGER, PLXDC2, LAYN, TNFRSF10D, PTGDS, BMPR1A, CDH13, F10, COL5A1, EIF3E, TFF1, LTA, FAS
Column: mmc5.xlsx-Sheet1-Unnamed_1

Genes (27): CNDP1, CD5L, CA6, SAA1, APOL1, LDHB, HPR, FETUB, TAGLN2, PLG, C1R, SERPINA1, SERPIND1, FN1, AFM, IGFBP2, VTN, SHH, PRTN3, APOM, HSPB1, A1BG, SERPINA4, HBD, PPBP, LBP, KLKB1
Column: mmc5.xlsx-Sheet1-Unnamed_2

Paper: PMC13539257
